Paper: PMC11126726
Source: Rummagene, which extracts columns of genes from supplementary tables. Genes are given as human symbols even where the study used another organism, and not in the table's order.

Column: 42003_2024_6289_MOESM3_ESM.pdf-2-BMP2
Genes (18): GDF1 BMP5 GDF3 GDF7 BMP8B GDF11 GDF2 BMP7 GDF15 GDF9 BMP3 GDF6 MSTN GDF5 BMP4 GDF10 BMP6 BMP8A
